Paper: PMC12971495
Source: Rummagene, which extracts columns of genes from supplementary tables. Genes are given as human symbols even where the study used another organism, and not in the table's order.

Column: 41593_2025_2150_MOESM15_ESM.xlsx-Supplementary_Table_14-Unnamed_1
Genes (1449): AADAT ABAT ABCA13 ABCC4 ABCC9 ABHD2 ABLIM1 ABTB3 ACACA ACOXL ACVR1C ADAM12 ADAM22 ADAMTS1 ADAMTS12 ADAMTS3 ADAMTS6 ADAMTS9 ADAMTSL1 ADAMTSL3 ADARB2 ADCK1 ADCY2 ADD2 ADGRA3 ADGRB3 ADGRD1 ADGRF1 ADGRL2 ADGRL3 ADGRV1 ADK AEBP2 AFAP1 AFF1 AFF2 AFF3 AFG2A AGAP1 AGBL1 AGBL4 AGMO AGTPBP1 AIG1 AJAP1 AK5 AKAP13 AKAP6 AKAP7 AKT3 ALCAM ALDH8A1 ALK AMBRA1 AMFR AMOTL1 AMPH ANGPT1 ANK2 ANK3 ANKFN1 ANKH ANKRD28 ANKRD33B ANKRD44 ANKRD50 ANKRD55 ANKS1A ANKS1B ANO10 ANO3 ANO6 ANXA1 AOPEP AP3B1 APBA2 APBB2 APCS APH1B API5 AQR ARAP2 ARB2A ARHGAP10 ARHGAP15 ARHGAP20 ARHGAP22 ARHGAP24 ARHGAP26 ARHGAP32 ARHGAP42 ARHGEF28 ARHGEF3 ARID1B ARID5B ARL15 ARL4A ARMH3 ARMH4 ARPP21 ARSJ ASAP1 ASAP2 ASB5 ASCC3 ASIC2 ASPH ASTN1 ASTN2 ASXL3 ATF6 ATF7IP2 ATG10 ATG7 ATP10B ATP2B2 ATP6V1H ATP8A1 ATP8A2 ATP9B ATRNL1 ATXN1 AUH AUTS2 AVL9 B3GALT5 B3GAT2 B3GLCT BABAM2 BACH1 BACH2 BAZ2B BBS9 BBX BCAS3 BCKDHB BCL2 BHLHE40 BICC1 BICD1 BLTP1 BMAL1 BMPER BMPR1B BNC2 BNIP2 BRINP1 BRINP3 BTBD3 BTBD9 C12orf42 C13orf42 C1orf21 C1orf87 C3orf38 C6orf58 C8orf34 CA10 CAB39L CACNA1A CACNA1C CACNA1E CACNA2D1 CACNA2D3 CACNB2 CACNB4 CACNG3 CADM1 CADM2 CADPS CADPS2 CALD1 CALN1 CAMK1D CAMK2D CAMK4 CAMTA1 CAPN13 CARMIL1 CASP12 CAST CASZ1 CAT CBFA2T2 CBL CBLN2 CCBE1 CCDC148 CCDC170 CCDC171 CCDC178 CCDC6 CCDC60 CCDC91 CCNG1 CCSER1 CCSER2 CD36 CD47 CD83 CD96 CDC42BPB CDC7 CDH10 CDH11 CDH12 CDH13 CDH18 CDH19 CDH2 CDH20 CDH4 CDH6 CDH7 CDH8 CDH9 CDK14 CDK17 CDK19 CDK5RAP2 CDK6 CDKAL1 CDKL1 CDYL CELF2 CELF4 CEMIP CENPW CEP112 CEP135 CEP85L CERS6 CFAP299 CFAP54 CFAP61 CHCHD3 CHD6 CHD9 CHL1 CHN2 CHRDL1 CHRM2 CHRM3 CHSY3 CLASP1 CLASP2 CLCN4 CLDN10 CLDN11 CLINT1 CLMN CLSTN2 CLVS1 CLVS2 CLYBL CMIP CMSS1 CNBD1 CNKSR2 CNTN1 CNTN3 CNTN4 CNTN5 CNTNAP2 CNTNAP5 COBL COG5 COG6 COL13A1 COL15A1 COL22A1 COL24A1 COL25A1 COL5A2 COL9A1 CORO2B COX10 CPE CPEB4 CPM CPNE4 CPQ CPS1 CPXM2 CRADD CREB5 CSE1L CSGALNACT1 CSMD1 CSMD2 CSMD3 CSRNP3 CTBS CTIF CTNNA2 CTNNA3 CTNND2 CTSC CTSO CTTNBP2 CUL3 CUX1 CUX2 CWC22 CYTH3 DAAM1 DAAM2 DAB1 DAB2IP DACH1 DACH2 DAOA DAPK1 DAPK2 DARS1 DCC DCDC1 DCHS2 DCLK1 DCLK2 DDAH1 DDX10 DDX18 DENND1A DEPTOR DERA DGKB DGKI DHRSX DHX15 DIAPH2 DIAPH3 DIP2B DIP2C DIPK1A DIS3L2 DISC1 DKK2 DLD DLG1 DLG2 DLGAP1 DLGAP2 DMD DNAH5 DNAJC13 DNER DNM3 DOCK1 DOCK10 DOCK2 DOCK3 DOCK4 DOCK5 DOCK7 DOCK9 DOK5 DOK6 DPF3 DPP10 DPP6 DPYD DPYS DRC11 DRD2 DSCAM DSE DST DTNA DTNB DUSP1 DUSP10 DYM DYNC1I1 DYSF DZIP3 E2F3 EBF1 EBP EDIL3 EDN1 EDNRA EEIG2 EFCAB14 EFCAB6 EFHC2 EFNA5 EFR3A EGFR EGLN3 EHMT1 EIF4E ELAVL4 ELMO1 EMCN ENOX1 ENOX2 ENPP2 ENTREP2 EPB41L2 EPB41L3 EPB41L4A EPB41L5 EPC1 EPDR1 EPHA3 EPHA4 EPHA6 EPHA7 EPHB1 EPM2A EPS15L1 EPS8 ERBB4 ERC1 ERC2 ERICH1 ESRRG ETS1 ETV5 ETV6 EXOC4 EXOC6B EXT1 EYA1 EYS FAF1 FAM110B FAM135B FAM13A FAM171B FAM174B FAM81B FAM90A26 FAM9B FARP1 FARS2 FAT3 FAT4 FBN1 FBXL17 FBXL7 FBXO21 FBXW11 FCHSD2 FER1L6 FGF1 FGF12 FGF13 FGF14 FGF20 FGFR2 FGGY FHAD1 FHIT FHOD3 FIGN FIP1L1 FLRT2 FMN1 FMN2 FMNL2 FNDC3B FOLH1 FOXK1 FOXN2 FOXN3 FOXO1 FOXP1 FOXP2 FPGT-TNNI3K FRAS1 FRMD3 FRMD4A FRMD4B FRMPD4 FRY FRYL FSHR FSTL4 FSTL5 FTCDNL1 FTMT FTO FUT8 FUT9 FYN GABRB1 GABRB2 GABRB3 GABRG1 GABRG3 GALNT13 GALNT17 GALNT18 GALNT2 GALNTL6 GALR1 GAN GAREM1 GARRE1 GAS2 GAS7 GASK1B GCH1 GCSAML GDF10 GFOD1 GFRA2 GJA1 GLI3 GLIS3 GLRA3 GMDS GNA14 GNAI1 GNAQ GNB5 GOLM1 GPAM GPC5 GPC6 GPD2 GPHN GPM6A GPR141 GPR158 GPR37 GPR75-ASB3 GRAP2 GRB14 GRIA1 GRIA2 GRIA3 GRIA4 GRID1 GRID2 GRIK1 GRIK2 GRIK3 GRIK4 GRIN2A GRIN2B GRIN3A GRIP1 GRIP2 GRM1 GRM3 GRM5 GRM7 GRM8 GRXCR1 GSE1 GSG1L GSTM5 GTF2F2 GUCY1A2 GUCY1B1 GULP1 HACE1 HCN1 HDAC4 HDAC9 HDDC2 HECW1 HECW2 HHAT HIPK2 HIVEP1 HIVEP2 HIVEP3 HMBOX1 HMHB1 HPF1 HPSE2 HS3ST4 HS3ST5 HS6ST3 HSD17B4 HSF2 HTR1A HTR1E HTR1F HTR2A HTR4 ICA1 ICE1 IGF1R IGFBP4 IGSF11 IGSF21 IL1RAPL1 IL1RAPL2 IMMP2L INO80C INPP4B INSC IPMK IPO11 IPO5 IPO8 IQCJ-SCHIP1 IQGAP2 IRAG1 IRS1 IRS2 ITIH5 ITPR1 ITPR2 ITSN1 JAKMIP2 JARID2 JAZF1 JMJD1C KALRN KAT6B KAZN KCNA2 KCNA3 KCNAB1 KCNB2 KCNC4 KCND2 KCNH1 KCNH5 KCNH7 KCNH8 KCNIP1 KCNIP4 KCNJ3 KCNJ6 KCNK2 KCNMA1 KCNMB2 KCNMB4 KCNN2 KCNQ3 KCNQ5 KCNS3 KCTD12 KCTD16 KCTD8 KDM4C KHDRBS2 KHDRBS3 KIAA0825 KIAA1217 KIAA1328 KIAA1549L KIF16B KIF1B KIF26B KIF2B KIF4B KIF6 KIFAP3 KIRREL3 KITLG KLF12 KLF7 KLHL1 KLHL2 KLHL29 KLHL32 KLHL5 KRAS KSR1 KSR2 KYNU L3MBTL4 LAMA2 LAMA3 LARGE1 LDB2 LDLRAD3 LDLRAD4 LEKR1 LGALSL LGI1 LHFPL2 LHFPL3 LHFPL6 LHX9 LIMCH1 LINGO2 LIPA LPP LRBA LRFN5 LRMDA LRP1B LRRC4C LRRC7 LRRC8B LRRC9 LRRTM4 LSAMP LSP1 LTBP1 LUZP2 LYPD6B LYRM4 LYST MACF1 MACROD2 MAD1L1 MAD2L1 MAGI1 MAGI2 MAGI3 MAMDC2 MAML2 MAML3 MAMLD1 MAN1A1 MANEA MAP1B MAP2 MAP3K13 MAP3K21 MAP4K3 MAP4K4 MAP7 MAPK10 MAPK4 MAPRE2 MAST4 MAT2B MATN2 MBD5 MBIP MBNL1 MBNL2 MBOAT2 MCC MCF2L2 MCHR2 MCTP1 MDGA2 MECOM MED12L MED13L MED30 MEF2C MEGF10 MEIS1 MEIS2 MFHAS1 MGAT4C MGAT5 MGLL MICAL3 MICU1 MID1 MINAR1 MITF MKLN1 MLIP MLLT3 MME MMP16 MMUT MOB3B MOGAT1 MOXD1 MPDZ MPPED2 MRPS5 MRTFB MSH3 MSI2 MSRA MSRB3 MTCL1 MTHFD1L MTSS1 MTUS1 MTUS2 MVB12B MVK MYCBP2 MYH15 MYLK MYO10 MYO16 MYO18B MYO1D MYO3B MYO5A MYO5B MYOT MYRIP MYSM1 MYT1L MZT1 NAALADL2 NAF1 NALCN NALF1 NAV1 NAV2 NAV3 NBAS NBEA NCALD NCAM1 NCAM2 NCAN NCK2 NCKAP5 NCOA1 NCOA2 NDRG3 NDST4 NDUFAF2 NDUFAF6 NEBL NECTIN1 NEDD4L NEDD9 NEGR1 NEK1 NEK11 NELL1 NELL2 NEMP2 NFAT5 NFIA NFIB NHLRC2 NHLRC3 NHS NHSL1 NIBAN1 NIPAL3 NKAIN2 NKAIN3 NLGN1 NLGN4X NLGN4Y NMBR NMD3 NMNAT2 NOL4 NOS1AP NOVA1 NOX3 NPAS3 NPFFR2 NPHP4 NPNT NRCAM NREP NRG1 NRG3 NRIP1 NRP1 NRP2 NRSN1 NRXN1 NRXN3 NSG2 NSMCE2 NSUN3 NTM NTN4 NTNG1 NTRK2 NTRK3 NUBPL NXPH1 NXT2 NYAP2 OARD1 OGFRL1 OLFML1 OPCML OPRM1 ORC5 OSBPL10 OSBPL1A OSBPL3 OSBPL9 OSGIN2 OSTF1 OTOG OTOGL OTUD1 OTUD7A OTULINL OXGR1 OXR1 PACC1 PACRG PAG1 PAK3 PAK5 PALLD PALM2AKAP2 PAM PAPPA2 PARD3 PARD3B PARG PARP11 PARP8 PATJ PBX1 PCCA PCDH10 PCDH15 PCDH19 PCDH7 PCDH9 PCGF5 PCLO PCNT PCNX1 PCSK2 PCSK5 PDE10A PDE1A PDE1C PDE3A PDE4B PDE4D PDE4DIP PDE7B PDE8B PDGFC PDK1 PDP1 PDSS2 PDZD2 PDZRN3 PDZRN4 PELI2 PEMT PEX5L PFKFB3 PFN2 PHACTR1 PHACTR2 PHACTR3 PHF20L1 PHF21A PHLPP1 PID1 PIEZO2 PIGN PIK3R1 PIP4K2A PIP5K1B PITPNC1 PKHD1 PKIB PKN2 PKP4 PLA2G4A PLCB1 PLCB4 PLCE1 PLCH1 PLCL1 PLCL2 PLCXD2 PLD1 PLD5 PLEKHA5 PLEKHG1 PLPPR1 PLPPR4 PLXDC2 PLXNA2 PLXNA4 POLN POM121 POM121L12 POU6F2 PPARGC1A PPFIA2 PPFIBP2 PPM1H PPM1L PPP1R12A PPP2R2B PPP2R3A PPP2R5C PPP3CA PRDM1 PRDM16 PRDM2 PRELID2 PREP PREX1 PREX2 PRICKLE2 PRKACB PRKAG2 PRKCA PRKCB PRKCE PRKCH PRKD1 PRKG1 PRKN PRKX PRLR PRR16 PRRX1 PRSS23 PRTFDC1 PRUNE2 PSD3 PTBP2 PTCHD4 PTK2 PTN PTP4A1 PTPN11 PTPN14 PTPRB PTPRD PTPRG PTPRK PTPRM PTPRN2 PTPRO PTPRT PTPRZ1 PUM1 PXDNL QDPR QTMAN R3HDM1 RAB11A RAB27B RAB3C RAB3GAP2 RABGAP1L RAD51B RALGAPA2 RALGPS1 RALGPS2 RALYL RAPGEF2 RAPGEF4 RAPGEF5 RARB RASA1 RASAL2 RASGEF1B RASGEF1C RASGRF2 RASGRP1 RBFOX1 RBFOX2 RBFOX3 RBM24 RBM26 RBMS1 RBMS3 RBPJ RCAN1 RCAN2 RCBTB2 RCOR1 RELN REPS2 RERE RETREG1 RFC3 RFTN1 RFX2 RFX3 RGL1 RGS6 RGS7 RGS9 RHOBTB1 RIMBP2 RIMS1 RIMS2 RIT2 RLF RNASE4 RNF103-CHMP3 RNF144A RNF144B RNF150 RNF180 RNLS ROBO1 ROBO2 ROR1 ROR2 RORA RORB RPL7 RPP30 RPS12 RPS6KA1 RPS6KA2 RPS6KA3 RPS6KA5 RPS6KC1 RPTOR RSPO2 RSPO3 RTN1 RTTN RUNX1 RUNX1T1 RUNX2 RXFP1 RYR2 RYR3 SALL1 SAMD12 SAMD13 SAMD3 SASH1 SATB1 SATB2 SBF2 SCFD2 SCGB1A1 SCN1A SCN3A SCN8A SDC2 SDCCAG8 SDHA SDK1 SDK2 SEL1L2 SEMA3A SEMA3C SEMA3E SEMA5A SEMA6A SEMA6D SERGEF SERINC5 SETBP1 SGCD SGCZ SGK1 SGK3 SGMS1 SH3BGRL SH3BP5 SH3GL2 SH3GL3 SH3KBP1 SH3RF1 SH3RF2 SH3RF3 SHANK2 SHISA6 SHISA9 SHLD1 SHROOM3 SIAH3 SIK2 SIK3 SIL1 SIPA1L1 SIPA1L2 SIRPA SKIL SLC13A1 SLC14A2 SLC16A7 SLC23A2 SLC24A2 SLC24A3 SLC24A4 SLC25A26 SLC28A3 SLC2A13 SLC2A9 SLC30A10 SLC30A8 SLC35B3 SLC35F1 SLC35F3 SLC35F4 SLC39A10 SLC39A11 SLC44A5 SLC4A10 SLC4A4 SLC5A1 SLC5A12 SLC7A8 SLC8A1 SLC9A6 SLC9A9 SLCO3A1 SLIT2 SLIT3 SLITRK1 SLMAP SMAD1 SMAD3 SMARCA2 SMG6 SMIM30 SMYD3 SNCA SNCAIP SND1 SNRK SNTG1 SNTG2 SNX18 SNX24 SNX29 SNX7 SORBS1 SORBS2 SORCS1 SORCS2 SORCS3 SORL1 SOX5 SOX6 SPAG16 SPAST SPATA13 SPATA16 SPATS2L SPECC1 SPECC1L SPIC SPIDR SPMAP2 SPOCK1 SPOCK3 SPPL2A SPRY2 SPTB SPTBN1 SRGAP1 SRGAP3 SRRM4 SS18 SSH1 SSH2 SSX2IP ST18 ST6GAL2 ST6GALNAC3 ST7 ST8SIA1 ST8SIA4 STAG1 STARD13 STARD3NL STEAP1B STIM2 STK24 STK32A STK39 STK4 STPG2 STXBP5L STXBP6 SUGCT SUMF1 SV2B SVIL SYBU SYN2 SYN3 SYNE1 SYNJ1 SYNPR SYT1 SYT17 SYT4 TAB2 TACC2 TAFA1 TAFA2 TAFA5 TANK TAPT1 TAS2R40 TBC1D1 TBC1D5 TBCK TBL1X TBL1XR1 TCERG1L TCF12 TCF4 TCF7L2 TEAD1 TECRL TENM1 TENM2 TENM3 TENM4 TFEC TGFB2 TGFBR3 TGS1 THADA THEMIS THRB THSD4 THSD7A THSD7B TIAM1 TIAM2 TJP1 TLCD4-RWDD3 TLE1 TLK1 TLN2 TMCC3 TMEFF2 TMEM108 TMEM117 TMEM123 TMEM132B TMEM132C TMEM132D TMEM135 TMEM161B TMEM178B TMEM232 TMEM74 TMTC1 TMTC2 TNIK TNKS TNR TNRC6B TNS3 TOM1L1 TOX TP63 TPK1 TRAPPC9 TRDN TRERF1 TRHDE TRIM2 TRIO TRMT9B TRPC5 TRPM3 TRPS1 TSHR TSHZ1 TSHZ2 TSPAN12 TSPAN5 TSPAN9 TTC12 TTC28 TTC6 TTC7B TTLL11 TULP4 TUSC3 TYW1 UBE2E2 UBE2V2 UBE2W UBE3A UBE3D UBL3 UBR3 UGGT2 UMAD1 UNC5C UNC5D UNC79 UNC80 UQCRFS1 USP12 USP24 USP25 USP38 USP46 USP49 UST UTRN VCX2 VGLL3 VGLL4 VIPR2 VPS13B VPS13D VPS41 VRK2 VTI1A VWA8 WDFY2 WDFY4 WDPCP WDR44 WDR7 WDR70 WDR72 WIPF1 WIPF3 WSCD2 WWOX WWP1 XKR4 XKR6 XPO6 XRCC4 XYLT1 YWHAZ ZBTB16 ZBTB20 ZBTB3 ZBTB38 ZBTB43 ZBTB7C ZC3HAV1 ZCWPW2 ZDHHC14 ZDHHC3 ZEB2 ZFAND3 ZFP42 ZFPM2 ZMAT3 ZMAT4 ZMYND11 ZNF148 ZNF385B ZNF385D ZNF407 ZNF438 ZNF462 ZNF521 ZNF608 ZNF704 ZNF804A ZPLD1 ZSWIM6
